Paper: PMC11140060
Source: Rummagene, which extracts columns of genes from supplementary tables. Genes are given as human symbols even where the study used another organism, and not in the table's order.

Column: DataSheet_1.pdf-1-Unnamed_1
Genes (17): ICAM3, RHOB, IFITM1, RGS2, CD3G, DUSP1, SAP30, ZFPM1, FOS, SKAP1, GADD45B, PTPN7, JUNB, LGMN, CLEC2D, CD3D, PHLDA1

Column: DataSheet_1.pdf-2-RRAS
Genes (5): CA2, UQCRHL, MT1M, CCL23, RETN

Column: DataSheet_1.pdf-18-TGFB1
Genes (17): NRG1, LEP, BDNF, HGF, KITLG, AGT, TGFA, ANGPT2, FGF2, GH1, GRN, IGF1, EGF, NRG2, NGF, IGF2, VEGFA

Column: DataSheet_1.pdf-18-TGFB1_1
Genes (16): FGF7, IGF1, GH1, EGF, VEGFA, AGT, LEP, FGF10, GRN, TGFB2, CCN5, ANGPT2, MDK, HGF, NRG1, BMP10
